Paper: PMC7729163
Source: Rummagene, which extracts columns of genes from supplementary tables. Genes are given as human symbols even where the study used another organism, and not in the table's order.

Column: fonc-10-574277.nxml--Gene
Caption: used for normalization. The sequences of primers used in this study are listed in **Table 1**  Forward and reverse sequence of the used primersTNFαIL1βIL4IL10CD68CD86iNOSCD206Arg1Ym1CYP2J2GAPDH
Genes (7): CD68, IL10, CYP2J2, MRC1, CD86, GAPDH, IL4
